Paper: PMC12662435
Source: Rummagene, which extracts columns of genes from supplementary tables. Genes are given as human symbols even where the study used another organism, and not in the table's order.

Column: medi-104-e46250.nxml-Table_1-Gene_name
Genes (19): H2BC9, H2BC13, ELANE, ORM1, FPR1, H2BC11, H2BC5, H2BC14, PF4, PPBP, H2BC3, CFP, FPR2, PENK, RETN, POMC, ARG1, DEFA4, H2BC17
